Gene lists read by software from the paper's tables and supplementary files (Rummagene). Names were converted to human gene symbols, whatever the organism studied; row order is not kept.

Genes (21): PHGDH, DHCR7, HSPD1, PSAT1, SLC1A4, NUPR1, BTG2, TOMM40, WARS1, FADS2, IFI30, EBP, PPIA, UNG, LDLR, ASNS, SHMT2, MTHFD2, PNP, PDK1, SLC2A1
Column: jci-135-178446-s192.xlsx-Fig_4E-Unnamed_0

Genes (17): PNP, LDLR, ASNS, SLC1A4, WARS1, TOMM40, IFI30, BTG2, HSPD1, MTHFD2, EBP, SLC2A1, FADS2, PPIA, NUPR1, PDK1, DHCR7
Column: jci-135-178446-s192.xlsx-Fig_4F-Gene

Genes (21): MMP2, SOX9, AMOT, P4HA1, ACVR1, STAT3, COL4A5, CTSD, SREBF1, IGFBP5, EPHA5, TGFB2, H2BC12, DDR1, BHLHE41, COL1A1, TPM1, NR2F1, GATA6, ADAM10, THBS1
Column: jci-135-178446-s192.xlsx-Supp_Fig_S3F-Unnamed_0

Genes (26): ESM1, DTYMK, APEX1, ODC1, FOXD1, TIMP3, EGR1, CKS2, ATF3, PLAT, PIK3CB, FOSL1, DNMT1, NT5E, BUB1B, EGFR, ASNS, IGF1R, MMP13, JUN, CDKN3, TK1, BUB1, FOXM1, ATF4, CEBPG
Column: jci-135-178446-s192.xlsx-Supp_Fig_S3F-Unnamed_10

Genes (17): SOX2, MAP2K4, BMP7, AXL, SOX9, GAS6, TGFBR2, TGFB2, ROR2, DKK1, CDKN1A, TWIST1, POU5F1, MAPK11, MAPK13, RARB, NDRG1
Column: jci-135-178446-s192.xlsx-Supp_Fig_S3G-Unnamed_0

Genes (162): H1-4, SCMH1, IL6, FZR1, H3C7, TNRC6C, UBE2C, MAPK7, ANAPC1, CBX6, ID1, H2BC4, H3C15, ANAPC10, CDK2, AGO3, H2BC12, H4C2, H3C4, SUZ12, UBB, MAPK9, H4C9, RPS6KA1, MAP3K5, MAPK11, CDKN1A, CDK4, TERF1, IL1A, H2BC11, ERF, RBBP4, RING1, TNRC6A, MAPK3, HIRA, ATM, H3C12, H2AB3, ANAPC4, H2AC19, HMGA2, MAPK8, TFDP1, EHMT1, POT1, CDC16, UBE2D1, H2BC7, MAPKAPK2, ANAPC7, H4C1, ASF1A, CDKN2D, RELA, H2BC9, CDC26, H2AZ2, MDM2, H3-3B, MAP2K3, RB1, H3-3A, MAP2K4, CDKN2C, TNRC6B, MAPKAPK3, H4C15, RNF2, UBE2S, AGO1, UBA52, PHC1, H1-0, TINF2, CCNA1, UBE2E1, TERF2IP, MAPK14, CDKN1B, KDM6B, H2AC4, IGFBP7, E2F1, RPS6KA3, E2F2, H2BC5, EED, H4C12, H2AX, ETS2, CDK6, H4C8, H2BC10, CBX2, EP400, H4C11, H4C6, RPS27A, NBN, MAPK1, CABIN1, CCNE2, CBX8, H2AC18, H3C14, NFKB1, TFDP2, MAP2K6, RBBP7, SP1, FOS, MINK1, PHC3, BMI1, JUN, H3C6, ANAPC16, CDC23, CDC27, MAP2K7, H2BC13, ACD, ANAPC5, EHMT2, H2BC3, PHC2, CCNA2, CEBPB, EZH2, IFNB1, MOV10, TNIK, MAPKAPK5, H4C3, CDKN2A, MAPK10, UBC, HMGA1, MDM4, KAT5, ANAPC2, CDKN2B, RAD50, UBN1, MAP4K4, ANAPC11, LMNB1, E2F3, H2AJ, H3C13, CBX4, ETS1, AGO4, H4C14, CCNE1, RPS6KA2, H2AC20, ANAPC15, STAT3, TERF2
Column: jci-135-178446-s192.xlsx-Supp_Fig_S3H-Unnamed_0

Genes (124): CDK2, ANAPC2, YWHAB, CDC25B, CDC23, PMEPA1, BUB3, RAD21, YWHAH, RBX1, SMAD2, DBF4, CDC26, CUL1, RB1, YWHAE, CDK6, CDC45, CDK4, CDKN1C, ESPL1, E2F3, PCNA, MYC, TFDP2, MCM5, MCM6, CCNE2, CCNH, ANAPC5, E2F1, CDKN2D, CDK7, TTBK2, CDC25A, ANAPC7, CDC7, YWHAZ, ORC5, TGFB1, MCM4, CCNA2, PLK1, RBL2, ATM, BUB1, CDKN2C, HDAC2, MAD2L1, CDC6, SMC1A, MDM2, CDC14A, ANAPC10, CCND1, CDKN2B, CCNE1, STAG2, YWHAQ, ANAPC13, PKMYT1, PRKDC, GADD45A, TFDP1, STAG1, TGFB2, RBL1, MCM3, SFN, ATR, SMC1B, HDAC1, CDC20, CHEK1, GADD45B, ANAPC1, CDKN1B, ORC2, BUB1B, MCM7, SMC3, MAD1L1, ORC4, CREBBP, CDC14B, CCNB1, CCNA1, SMAD3, TTK, EP300, CDC25C, WEE1, E2F2, ZBTB17, CDC27, SKP2, CCND2, CDC16, ORC6, CCNB2, PTTG1, GSK3B, CCND3, E2F4, CDKN2A, ORC3, ANAPC4, MCM2, CDKN1A, TGFB3, GADD45G, SMAD4, FZR1, CHEK2, CDK1, ABL1, MAD2L2, WEE2, E2F5, ORC1, SKP1, YWHAG, CCNB3, ANAPC11
Column: jci-135-178446-s192.xlsx-Supp_Fig_S3J-Unnamed_0

Genes (120): HSPA4, HMGCS1, TFRC, GOT1, TRIB3, CACYBP, ALDOA, LDHA, NMT1, ACLY, MTHFD2, NHERF1, RRP9, FGL2, SYTL2, NIBAN1, EEF1E1, SLC2A1, FDXR, PLK1, PITPNB, NUP205, SHMT2, ACACA, P4HA1, CYB5B, EPRS1, SCD, PHGDH, MCM2, TM7SF2, SERPINH1, DHFR, UNG, CCT6A, HSPD1, GTF2H1, IDH1, STIP1, CCNF, PSMC4, TES, HSPA9, PGK1, ITGB2, SLC1A4, TPI1, CANX, PFKL, EGLN3, RRM2, SLC1A5, BHLHE40, ATP2A2, TCEA1, ASNS, HMGCR, ELOVL5, TMEM97, LGMN, PLOD2, SORD, GAPDH, STC1, ENO1, SQLE, FADS2, IFRD1, PNP, EBP, PSMD14, CDKN1A, GBE1, PDK1, PSME3, LDLR, BUB1, NFYC, MCM4, SLC2A3, ERO1A, ADIPOR2, FADS1, IDI1, DHCR7, AK4, PPIA, DDIT3, SSR1, VLDLR, STARD4, GLRX, GPI, IFI30, PGM1, EIF2S2, BTG2, TUBG1, DDIT4, DHCR24, INSIG1, RDH11, ADD3, TOMM40, NUPR1, PSPH, HSPE1, DDX39A, WARS1, SLC7A5, HMBS, AURKA, HK2, CYP51A1, RPA1, PSMG1, PIK3R3, CORO1A, ELOVL6, PSAT1
Column: jci-135-178446-s192.xlsx-Supp_Fig_S4B-1205LuTR

Genes (55): PHGDH, HSPD1, AURKA, FADS1, GMPS, AK4, NUPR1, SERP1, BUB1, FADS2, PSAT1, SLC1A4, LTA4H, CYP51A1, BTG2, EBP, SHMT2, PRDX1, NUP205, SLC7A5, IGFBP5, IFI30, SLC2A1, CCNF, MCM4, UCHL5, LDHA, HPRT1, TXNRD1, PNP, TES, PLK1, PDK1, TMEM97, STC1, UNG, PPIA, SLC7A11, EGLN3, ITGB2, LDLR, RRM2, DHCR7, WARS1, DHFR, ASNS, MCM2, CDC25A, TOMM40, CORO1A, PPA1, BCAT1, MTHFD2, RPA1, GBE1
Column: jci-135-178446-s192.xlsx-Supp_Fig_S4B-A375

Genes (66): PITPNB, SCD, DDIT4, CDC25A, HSPA4, NUPR1, DAPP1, HMBS, STIP1, ACTR3, TRIB3, UNG, HMGCS1, TXNRD1, TOMM40, DHCR24, PSPH, DDIT3, PSME3, SHMT2, BCAT1, SERPINH1, PFKL, HPRT1, PDK1, IFI30, ACACA, HSPD1, SLC1A4, INSIG1, GOT1, HSPA9, TCEA1, STARD4, GPI, TM7SF2, NAMPT, PPIA, PPP1R15A, RRP9, CACYBP, TUBA4A, NFKBIB, SLC2A1, FDXR, PSAT1, PHGDH, PNP, IGFBP5, DHCR7, SLC1A5, CDKN1A, SDF2L1, BTG2, NFYC, FADS2, ASNS, IFRD1, HSPE1, EBP, WARS1, CTH, MLLT11, LDLR, MTHFD2, SQLE
Column: jci-135-178446-s192.xlsx-Supp_Fig_S4B-WM793

Paper: PMC12435839
